Gene lists read by software from the paper's tables and supplementary files (Rummagene). Names were converted to human gene symbols, whatever the organism studied; row order is not kept.

Genes (12): ATF3, CCL2, CEBPB, CXCL12, CXCL3, EPCAM, FOSL2, IL6, JUNB, KRT19, SERPINE1, TP53
Column: 12864_2023_9349_MOESM1_ESM.docx-0-Genes
Caption: conversion and long-term culture of HepLPCs, RNA-Seq data from fetal hepatocytes, PHCs, HepLPC-P3, and HepLPC-P**1**  Additional file 1: Figure S1. Functional analysis of DEGs between different cell states, related to Figure 2. Figure S2. Quality assessment of ATAC-Seq data, related to Figure 3. Figure S3. Association of expression levels and chromatin accessibility, related to Figure 3. Figure S4. GO-BP analysis of genes with significantly differential distal accessibility among different cell states, related to Figure 4-5. Figure S5. Protein-protein interaction networks of TFs. Figure S6. Functional analysis of DEGs between sh-FOSL2 affected HepLPC-P10 and ctrl HepLPC-P10, related to Figure 6. Table S1. Primer sequences used for RT-qPCR

Paper: PMC10182660
